Paper: PMC3583632
Gene lists read by software from the paper's tables and supplementary files (Rummagene). Names were converted to human gene symbols, whatever the organism studied; row order is not kept.

Column: ijo-42-01-0134.nxml--Gene
Caption: was used as an internal control gene. The specific primers used are shown in **Table II**  Sequences of the primers used for PCRCALD1EGFRDSPSNAIL2SPARCZEB1ZEB2VIMFN1KRT19ERBB3RGS2TCF3TWIST1ACTNB
Genes (14): CALD1 DSP EGFR ERBB3 FN1 KRT19 RGS2 SNAI2 SPARC TCF3 TWIST1 VIM ZEB1 ZEB2
